Source: Rummagene, which extracts columns of genes from supplementary tables. Genes are given as human symbols even where the study used another organism, and not in the table's order.

Genes (144): ACVRL1, ADA, ADAMTS7, ADARB2, AICDA, AKAP5, ALLC, ARHGAP4, ASNS, ASPH, ATP1B3, B9D1, BEND5, BMP3, BRDT, CASD1, CBR3, CDH12, CELF3, CHORDC1, CLIC4, CMA1, CPLANE1, CTF1, CTSO, DBP, DGKI, DNAJC7, DSP, DTNB, ECSIT, EFEMP1, EGLN3, EMCN, EP300, FBXO2, FBXW10, FCMR, FHOD1, FOXN1, FSCN2, G6PD, GABRA1, GOLM1, GPR65, GSR, GSTM3, GSTT1, GUCY1A1, GUCY1B1, HBE1, HMX1, ID2, IFI35, IGFBP4, IL1R1, IL2, IL6ST, INPP4B, INSIG2, IRF7, ITPR1, KCNE5, KCNK5, KITLG, KMO, LAGE3, LDOC1, LILRB5, LIMD2, LRRC49, LRRTM2, MAFB, MEP1B, MLXIPL, MMP15, MRC2, MT1H, MTM1, MYC, NEK3, NEURL1, NLRX1, NNT, NR2F1, OBSL1, OGN, OLR1, PEG3, PF4, PHYH, PIK3R1, PKP2, PLPP1, PNLIPRP2, POU1F1, PPIC, PRG4, RAB38, RALGDS, RAP2C, RAVER2, RCBTB2, RCN3, RNF125, RNF19A, RPS6KA5, RRAS, RRAS2, S100A4, SCARB1, SDC1, SEC16A, SIAH2, SIX2, SLC16A2, SLC22A17, SLC9A5, SMAD6, SMARCA2, SMARCD3, SMPDL3A, SNTG2, SOCS2, SOX11, STC1, STC2, STMN2, SULT1E1, SULT2A1, SVIL, SYNM, TACR2, TCL1A, TGFBR3, TLN2, TMLHE, TMOD2, TRPM2, UBL3, WNT8B, ZBTB38, ZNF257, ZSCAN18
Column: pone.0126631.s001.xlsx-Table_B_in_S1_File-Unnamed_1
Caption: [31]. Additional details on the CAM results can be found in Table A in **S1 File**  Supplemental Tables A-C. Table A in S1 File. CAM assay results: This table contains the raw CAM assay results for each cell line, as well as the normalized lung, liver, and metastasis scores. Table B in S1 File. M-sig gene list: This table contains Spearman’s Rho and p-value for correlation with the CAM metastatic potential in the cell line microarrays for each gene. The expression percentiles indicate the 25th, 50th (median), and 75th percentiles of Log2 transformed gene expression in the cell line microarray data to indicate the level as well as the range of gene expression for each gene. Table C in S1 File. Database demographics: This table contains available demographic and clinical data on each cohort used in the study.(XLSX)  Click here for additional data file

Paper: PMC4431866
